Paper: PMC12403973
Source: Rummagene, which extracts columns of genes from supplementary tables. Genes are given as human symbols even where the study used another organism, and not in the table's order.

Column: v1.xml-Table_1-PLKs
Genes (5): PLK3, PLK5, PLK1, PLK2, PLK4
